Paper: PMC5425846
Source: Rummagene, which extracts columns of genes from supplementary tables. Genes are given as human symbols even where the study used another organism, and not in the table's order.

Column: BMRI2017-5045827.nxml--Unnamed_4
Caption: lncRNA were significantly increased (>2 fold) in cells cultured in osteogenic medium at D7, D1**4**  The consistent downregulated mRNA in D7 group, D14 group, and D21 group compared to D0 groupENST00000552367ENST00000420598HEYLLIFAHRRDPF3HMGA2CPA4SNAP25ENST00000458145CNTNAP3BCDCP1CNTNAP3FOSMPLBLIDENST00000377653RGL3ENST00000374375ENST00000298953
Genes (14): AHRR BLID CDCP1 CNTNAP3 CNTNAP3B CPA4 DPF3 FOS HEYL HMGA2 LIF MPL RGL3 SNAP25
